Gene lists read by software from the paper's tables and supplementary files (Rummagene). Names were converted to human gene symbols, whatever the organism studied; row order is not kept.

Genes (24): SPP1 IL7R VWF EIF4EBP1 FLT4 ITGA10 LAMA2 PIK3R3 ITGA5 MCL1 TLR4 AKT3 DDIT4 LAMA3 LAMB1 VEGFC OSMR LPAR1 TLR2 FLT1 ANGPT4 INSR JAK3 IGF1
Column: fmicb-14-1345633.nxml-TABLE_1-Gene

Paper: PMC10822681
